Paper: PMC9651967
Gene lists read by software from the paper's tables and supplementary files (Rummagene). Names were converted to human gene symbols, whatever the organism studied; row order is not kept.

Column: Table1.xlsx-S6-S6_significantly_expressed_proteins_in_NACT_resistant_patients_p-value_0_05
Caption: Click here for additional data file
Genes (274): ADIPOR1, GZMH, ASL, METTL1, KRT10, LATS1, CNPY3, HK1, KDM3B, DNAJC3, IKBIP, PRUNE1, PCBD1, WDR20, COMMD5, CRIPT, PHLPP1, KRT1, CARS2, GALM, BLOC1S4, XRCC4, GTF3C2, MARK1, PACSIN2, SLC25A46, RABGGTA, NEO1, GPRC5A, USP7, CD3D, GIMAP6, GYS1, SLC67A1, POLB, PRPF6, HGS, PRKACB, STX10, GAS6, UTP4, MASP1, MFSD1, RGL2, S100A6, DENND10, RNMT, NDUFV1, STXBP3, DOCK4, S100A2, BAG2, CCDC30, OGFOD3, TTC4, ISCA2, PALM2AKAP2, PITRM1, GPRIN3, SMARCAD1, THEM5, ISLR, POMK, MIEN1, HERC4, TBCB, NECTIN2, GIMAP2, CNPY2, FAM89A, ARMH3, DYM, ARHGDIA, POGZ, BAX, DDX50, TENM2, CST7, GIT2, SRGN, CALR, FAF2, H2AC21, SYNRG, SERPINB6, KHNYN, KANK4, DBN1, YWHAH, DDX49, GAK, TMLHE, TBC1D10C, NBR1, CACNG6, KAT6A, HSPB7, ISCA1, PURB, BCCIP, BAG3, SMARCA4, MTMR6, WDR77, TRAPPC14, TMUB1, DENND4C, CRYZ, LRRC1, CDK11B, DKC1, SNX8, PLXNA2, TGFBRAP1, ADA, YIPF3, ANKRD39, ATP5PD, SNRPB2, ARSB, ULBP2, AIF1, ARHGAP18, KRT72, CTSL, POLR2I, DHX8, DIP2B, RMDN3, MYO18A, MYH14, ASPRV1, RBM17, ARID3A, SETD2, SASH3, TANGO2, DHRS1, ADH5, COXFA4, PGM5, PRRC1, GRB2, CORO1C, RNF149, S100A13, CERS4, OTUB1, ZC3HAV1L, TRAP1, PPP1R11, MOB4, NELFB, TRMT10C, CPTP, ATP6V1D, RANBP6, CHD6, VTI1A, RNF181, PRH1, DEK, PAPSS1, SEC13, CD8A, ATP6AP2, IL18, INTS9, GRSF1, RBM6, OS9, CDC42EP1, AGO2, BYSL, NF1, VPS50, SOAT1, NDUFS3, PRPS2, ALG13, UQCC2, ING1, CHMP2B, COX8A, P3H3, COPS9, EIF4EBP1, TRAPPC8, ZFX, VDAC3, CEP170, ZMIZ1, CD2, RAMAC, PES1, PRKAG1, ZNF638, RUNX1, SHC1, DPP4, PUM2, IGF2R, SIPA1, FBXW2, VPS26C, ARHGAP29, CROT, DEF6, CTSZ, ITPR2, OPLAH, ERMP1, CDS2, CD33, CSF2RA, TLN1, HCLS1, COTL1, WDR36, CNTN1, NUP107, KIN, SORBS2, ARFRP1, AMMECR1, NAA25, WDR1, EVL, RAVER1, MAN2C1, UBE2N, USP34, STAG1, GIMAP1, ZNF385A, STX4, C8orf82, HNRNPH3, IKZF1, NIFK, NECAP2, SRPRB, SLC4A7, IL13RA1, SLC2A1, WDR26, DOCK10, INTS14, TRAPPC13, SLMAP, PRKACA, RNF20, PI3, EPS15, COPRS, AGTRAP, ELMO3, IL16, ARL6IP5, LGALS1, ARL6IP1, ZNF512, NAXD, ACTR1A, BAG5, TRIM25, CFDP1, CHMP7, FRMD6, PI4K2B, KLC1, GTF2E2, COG7, NAA16

Column: Table1.xlsx-S8-Unnamed_8
Caption: Click here for additional data file
Genes (5): ASPRV1, KRT10, SORBS2, KRT1, GPRIN3

Column: Table1.xlsx-S11-Unnamed_1
Caption: Click here for additional data file
Genes (10): SGK1, PRKCE, MAPK3, PDPK1, AKT1, PRKCZ, PTK2B, PLK1, MAPK1, MAPK7
